Paper: PMC10267923
Gene lists read by software from the paper's tables and supplementary files (Rummagene). Names were converted to human gene symbols, whatever the organism studied; row order is not kept.

Column: jtd-15-05-2528.pdf-1-PIK3CA; jtd-15-05-2528.pdf-1-PIK3CA_1
Genes (11): AKT1 CD274 CD8A FAT3 GATA3 KMT2C MAP3K1 PDCD1 PTEN SF3B1 TP53
